Paper: PMC10863188
Gene lists read by software from the paper's tables and supplementary files (Rummagene). Names were converted to human gene symbols, whatever the organism studied; row order is not kept.

Column: 12964_2024_1495_MOESM2_ESM.xlsx-S_M_1vsS_M_Con-Gene_name
Genes (239): ABCD3, ACOX1, ACTL8, AIF1L, ALCAM, ALDH3A2, ALPL, ALPP, AMPD2, ANLN, ANPEP, ANXA1, ANXA3, APPL2, ARRB1, ATP6V0A1, ATP6V1E1, AURKA, BASP1, BCAR3, BIN1, BKGD, BPNT2, BRIX1, BST2, BTF3L4, BZW1, CAMK2G, CAP2, CAT, CD47, CDC42, CDC42BPB, CDK6, CDV3, CHORDC1, CIT, CKAP4, CLIC3, COG5, COG7, COQ9, CPT1A, CRAT, CRIP1, CTH, CTSZ, CXADR, CYP2S1, DCAF8, DLD, DNAJC13, DNAJC2, DPM1, DPYSL2, DSP, EEF1A2, EGFR, ENDOD1, EOGT, EPB41L2, EPHX1, EPPK1, EPS8L3, ESS2, ESYT2, FAH, FAM162A, FARSB, FBXO2, FHL2, FKBP5, FLAD1, FLNB, FNBP1, FTH1, G6PD, GANAB, GMDS, GNG12, GOLIM4, GPD1L, GPX1, GSR, GSS, H1-0, H1-10, H1-5, H4C1, HECTD1, HIP1, HMGB1, HMGN2, HNRNPA1, HP1BP3, HSD17B7, HSPA1B, HSPA4L, IDI1, IFI35, IGF1R, IGF2BP3, IPO11, ISOC1, ITGA1, ITPA, ITPR3, KCTD12, KHSRP, KIDINS220, KPNA2, L1CAM, LAMB1, LBR, LIMA1, LSM14A, MAN2A1, MAT2B, MBNL1, MCM2, MCM3, MCM4, MCM5, MCM6, MEMO1, MGST3, MINDY3, MPRIP, MPV17, MSI2, MTCH2, MTMR1, MTPN, MUC13, MYH9, NAA10, NAA15, NAA50, NADK2, NDE1, NDRG1, NDRG3, NIBAN1, NMI, NPC1, NUCKS1, OASL, OGA, OPTN, OR10G3, OTUD4, P3H2, PAIP1, PALLD, PAWR, PCSK9, PDLIM5, PHF6, PIK3C3, PIN1, PITHD1, PLEKHA2, PMM2, POLR1E, PRDX4, PRKAR2A, PRKCSH, PTP4A2, PTRHD1, PUS7L, RAB13, RAB21, RAB8A, RAI14, RALGPS2, RALY, RBM3, RBMS2, RCC2, RDX, RIPOR1, RPL14, RPL18, RPL24, RPL34, RPL35, RPL36A, RPS6KA1, RUFY1, S100A11, S100A13, S100A4, S100P, SEC23A, SEC24D, SELENBP1, SERPINB6, SH3GL1, SH3GLB2, SHMT1, SLC27A2, SLC30A1, SLC5A3, SMARCAL1, SMYD3, SNX1, SOD1, SOWAHC, STK3, STXBP1, SWAP70, TAGLN, TAP2, TARDBP, TBC1D2, TBL1XR1, TGOLN2, THYN1, TMEM245, TMEM87A, TMPO, TNS3, TOMM34, TOR1AIP2, TPM4, TRIOBP, TRIP11, TRIP12, UAP1, UBASH3B, UBE2H, UBE4B, UFC1, UGP2, USP8, UTP11, VWA5A, YES1, YJU2

Column: 12964_2024_1495_MOESM2_ESM.xlsx-L_M_1vsL_M_Con-Gene_name
Genes (231): ABCB10, ABCD3, ABHD10, ACAA1, ACSS2, ACTN4, AHNAK, AK4, ALDH1A3, ALDH1L1, ALDH2, ANXA3, ANXA4, ANXA6, AP2B1, ARFGAP3, ARHGAP17, ARHGAP18, ARHGAP29, ARRB1, ASS1, ATP1B1, ATP2A2, ATR, BAG4, BAIAP2, BLVRA, C12orf57, C19orf33, CA2, CAPN1, CAST, CAT, CAV1, CD2AP, CD9, CDC20, CDK6, CELF2, CERT1, CGN, CHORDC1, CKAP4, CKB, CLIC3, CMBL, CNP, CORO1B, CRAT, CTSA, CUL5, CWF19L1, CYP51A1, DAZAP1, DDX21, DHCR24, DHODH, DNAJA3, DPYSL2, EFHD2, EGFR, EHBP1L1, ENDOD1, EOGT, EPS8L2, EVPL, EZR, FASTKD5, FBXO2, FDFT1, FERMT1, FHL2, FLAD1, FNTA, FSCN1, GANAB, GCLC, GCNT3, GDA, GIPC1, GM2A, GOLGA1, GPD1L, GRN, GSDMD, GSTK1, H1-5, H4C1, HDGFL2, HDHD2, HEXA, HK1, HMGB1, HSD17B4, HSPA2, IDH2, IFI35, IFIT1, IFIT3, IFRD1, IGF2BP3, IPO11, ITGA2, ITPRID2, KPNA2, LACTB, LAMB3, LAMC1, LAMC2, LIMA1, MAGED2, MAN2B1, MAP4, MCCC2, ME1, MGLL, MGST1, MKI67, MMAB, MOV10, MSI2, MTDH, MTHFD1L, MTHFS, MTMR14, MTPAP, MX1, NAGK, NANS, NAT10, NCBP2, NCDN, NFKB2, NFXL1, NHERF2, NIBAN2, NMI, NPC1, NPC2, NUCKS1, OAS3, OSTF1, P3H2, PACSIN2, PAICS, PALLD, PALM, PBDC1, PCYT2, PDLIM1, PDLIM5, PHLDA1, PIR, PODXL, PPL, PRKAR1A, PRPS2, PRXL2A, PSME2, PTPN13, PUS7L, RAB21, RCC2, RCN1, REXO2, RHOC, RO60, RPS6, RPS6KA1, RPS6KA3, S100A11, S100A2, SAMHD1, SELENOF, SERPINB1, SERPINB5, SERPINB8, SERPINB9, SETD7, SFN, SGPL1, SH3BGRL3, SIRAL1, SKAP1, SLC25A3, SLC27A2, SLC39A7, SLK, SMAD3, SMAP2, SNTB2, SNX3, SORBS3, SP100, SPRYD4, SQSTM1, SRBD1, STAP2, STK10, STMN1, STMN2, STX7, TBC1D15, TBCB, THG1L, TK1, TMEM106B, TMEM97, TNS3, TNS4, TOP1, TOR1AIP2, TOR1B, TPM1, TRIM16, TRIM21, TRIOBP, TYMP, UBE2H, UFC1, UGP2, UHRF1, UNC13D, UTP20, VPS26B, WDR62, WNT5A, XPNPEP3, YAP1, YY1, ZBTB11

Column: 12964_2024_1495_MOESM3_ESM.xlsx-Sheet1-Unnamed_4
Genes (1781): AACS, AARS1, AARSD1, AASDH, AASS, AATF, ABCB10, ABCB7, ABCE1, ABCF1, ABCF2, ABLIM1, ABRAXAS1, ACAA2, ACADVL, ACAP2, ACAT1, ACIN1, ACLY, ACO1, ACO2, ACOT7, ACOT9, ACOX1, ACSF2, ACSL3, ACSS2, ACTG1, ACTN1, ACTN4, ACTR2, ACTR3B, ACTR6, ADAR, ADH5, ADIRF, ADISSP, ADK, ADNP, ADO, ADSS2, AFDN, AFF4, AFG3L2, AFP, AGL, AGO2, AGPAT5, AHCTF1, AHCY, AHCYL1, AHNAK, AHRR, AHSA1, AIP, AK2, AK4, AKAP1, AKAP17A, AKR1A1, AKR1B1, AKR1C3, ALDH16A1, ALDH18A1, ALDH2, ALDH9A1, ALDOA, ALG10B, ALG5, ALMS1, ALS2, AMPD2, ANAPC16, ANAPC7, ANKFY1, ANKZF1, ANLN, ANO10, ANP32B, ANXA1, ANXA11, ANXA2, ANXA3, ANXA4, ANXA5, ANXA7, AP1B1, AP1M1, AP2A2, AP2M1, AP2S1, AP3B1, AP3D1, AP3S1, APBB2, APEH, APEX1, API5, APOB, APOBEC3C, APOBEC3G, APOO, APPL1, ARAF, ARCN1, ARF6, ARFGAP1, ARFGEF1, ARFIP1, ARHGAP1, ARHGAP18, ARHGAP5, ARHGDIA, ARHGEF2, ARHGEF35, ARHGEF7, ARID1A, ARID1B, ARID2, ARL1, ARL6IP1, ARMC6, ARMC8, ARPC1B, ARPC3, ARPC5, ARPC5L, ARRB2, ASCC3, ASNS, ASPSCR1, ASS1, ATAD1, ATAD2, ATAD3A, ATF7, ATF7IP, ATG3, ATG5, ATIC, ATOX1, ATP11C, ATP2A2, ATP2B4, ATP5F1A, ATP5F1C, ATP5IF1, ATP5PO, ATP6V1A, ATP6V1B2, ATP6V1E2, ATP6V1H, ATP7B, ATRX, ATXN10, ATXN2L, AUH, BAD, BAG2, BAIAP2, BANP, BAZ1A, BAZ1B, BAZ2A, BCAS2, BCCIP, BCKDK, BCL9L, BCLAF1, BCR, BIN1, BIRC6, BLVRB, BMS1, BOP1, BPHL, BPNT1, BRD1, BRD4, BRD7, BROX, BRPF1, BRPF3, BSG, BTF3L4, BUD13, BUD31, BYSL, BZW1, BZW2, C1orf174, C1orf198, CAB39, CAB39L, CACNA1S, CACYBP, CAD, CADPS2, CALD1, CALR, CAMK2D, CAMK2G, CAND1, CANX, CAP1, CAP2, CAPNS1, CAPZA2, CAPZB, CARHSP1, CARS1, CARS2, CASD1, CASK, CASP3, CASP7, CASP8AP2, CAT, CAV1, CAVIN3, CBFB, CBL, CBR1, CBX3, CBX5, CC2D1A, CCAR1, CCDC124, CCDC50, CCDC6, CCNB1, CCNB3, CCNT1, CCS, CCT2, CCT3, CCT4, CCT5, CCT6A, CCT6B, CCT7, CCT8, CD2AP, CD46, CDC37, CDC42, CDK1, CDK10, CDK11B, CDK12, CDK2AP1, CDK4, CDK6, CDK9, CDKN2AIP, CDYL, CEBPB, CEBPZ, CELF1, CENPF, CENPV, CEP170, CEP170B, CEP192, CEP43, CERS6, CFAP20, CFL1, CGGBP1, CHAMP1, CHD1, CHD1L, CHD4, CHERP, CHID1, CHM, CHMP1A, CHMP1B, CHMP2A, CHMP5, CHTOP, CHUK, CIAPIN1, CISD1, CKAP5, CKMT1A, CLASP1, CLASP2, CLCN7, CLIP2, CLPB, CLPP, CLSPN, CLTA, CLTB, CLTC, CMC2, CMIP, CMPK1, CNN2, CNN3, CNOT1, CNOT2, CNOT6L, CNP, COPA, COPB2, COPG1, COPS2, COPS3, COPZ1, CORO1B, CORO1C, COX4I1, CPNE1, CPNE3, CPOX, CPSF4, CPT1A, CPT2, CRAT, CRCP, CREB3L2, CREBBP, CRIP1, CRIP2, CRMP1, CRTC1, CS, CSDE1, CSE1L, CSK, CSNK1A1, CSNK1D, CSNK2A2, CSNK2B, CSRP1, CSRP2, CSTB, CTAGE1, CTBP1, CTBP2, CTCF, CTNNA1, CTNNB1, CTNNBL1, CTNND1, CTSC, CTTN, CUL1, CUL3, CUL4A, CUL4B, CWC27, CXorf38, CYB5A, CYC1, CYFIP1, CYP51A1, D2HGDH, DAG1, DAP, DARS1, DARS2, DBI, DBR1, DCAF1, DCAF7, DCK, DCPH1, DCPS, DCTN1, DCXR, DDA1, DDB1, DDB2, DDX1, DDX17, DDX18, DDX21, DDX23, DDX24, DDX39A, DDX39B, DDX3X, DDX46, DDX47, DDX5, DDX56, DDX6, DEK, DHODH, DHTKD1, DHX15, DHX30, DHX33, DHX36, DHX38, DHX8, DHX9, DIABLO, DIAPH1, DIAPH2, DIP2B, DIS3, DKC1, DLAT, DLD, DLG3, DLGAP4, DLGAP5, DLST, DNAAF10, DNAAF5, DNAJA1, DNAJA2, DNAJB1, DNAJB11, DNAJB2, DNAJC11, DNAJC12, DNAJC13, DNAJC2, DNAJC7, DNAJC9, DNM1, DNM2, DNMT1, DNTTIP1, DOCK7, DPAGT1, DPP3, DPY30, DPYSL2, DPYSL3, DSG2, DSP, DSTN, DTD1, DYNC1H1, DYNC1LI2, DZIP1, ECH1, ECHDC1, ECHS1, ECI2, ECPAS, EDC3, EDF1, EEA1, EEF1A2, EEF1B2, EEF1D, EEF1E1, EEF1G, EEF2, EFHD2, EFTUD2, EHD1, EHMT1, EIF1AX, EIF2A, EIF2D, EIF2S3B, EIF3A, EIF3B, EIF3C, EIF3D, EIF3E, EIF3H, EIF3I, EIF3L, EIF3M, EIF4B, EIF4G1, EIF4G2, EIF5A2, EIF5B, ELAC2, ELAVL1, ELOB, ELP2, EMG1, EML4, ENO1, EP300, EP400, EPB41L1, EPB41L2, EPHX1, EPRS1, ERCC3, ERCC6L, ERH, ERLIN2, ERP44, ESYT1, ESYT2, ETF1, ETFA, ETFB, ETHE1, EXOC3, EXOC6, EXOC7, EXOSC10, EXOSC7, EZH2, EZR, FABP5, FAF1, FAHD2A, FAM120A, FAM13B, FAM3C, FAM50B, FAM76B, FANCB, FANCD2, FARS2, FARSB, FASN, FASTKD3, FAU, FBL, FBXO11, FBXO3, FDXR, FEN1, FH, FHL1, FHOD1, FIP1L1, FKBP1A, FKBP3, FKBP4, FLII, FLNA, FLNB, FMC1, FNBP1L, FNBP4, FNDC3A, FOXO3, FSCN1, FUBP1, FUBP3, FUT8, G3BP1, GABPB2, GAK, GALM, GALNT7, GANAB, GAPDH, GAPVD1, GARS1, GART, GATAD2B, GATD3, GBE1, GCC2, GCLC, GCLM, GCN1, GDI2, GEMIN2, GEMIN4, GEMIN5, GFM1, GGA1, GGA3, GGCT, GHITM, GLG1, GLOD4, GLRX3, GLS, GLUD1, GMDS, GMPR2, GMPS, GNAI3, GNB1, GNL2, GNPDA1, GOLT1B, GOT2, GPI, GPS1, GPT2, GRB2, GRPEL1, GRWD1, GRXCR2, GSPT1, GSS, GSTK1, GSTO1, GTF2F1, GTF2F2, GTF2H1, GTF2H4, GTF2I, GTPBP4, GUK1, GYG1, H1-0, H1-10, H1-2, H1-4, H1-5, H2AC6, H2AX, H2AZ1, H2AZ2, H2BC12L, H2BC13, H2BC14, H2BC15, H2BC18, H2BC26, H2BC3, H2BC4, H2BC5, H2BC9, H3-3A, H3-4, H3-7, H3C1, H3Y2, H4C1, H4C7, H6PD, HADH, HADHA, HADHB, HARS1, HARS2, HAT1, HBS1L, HDAC1, HDGF, HDLBP, HEATR1, HECTD1, HEXIM1, HGS, HIBCH, HINT1, HK1, HM13, HMBS, HMGA1, HMGB1, HMGB2, HMGB3, HMGCL, HMGCS1, HNRNPA1, HNRNPA2B1, HNRNPC, HNRNPD, HNRNPDL, HNRNPF, HNRNPH1, HNRNPH3, HNRNPK, HNRNPL, HNRNPM, HNRNPR, HNRNPU, HNRNPUL1, HOOK1, HP1BP3, HPRT1, HSD17B12, HSD17B4, HSD17B7, HSF1, HSP90AA1, HSP90AB1, HSP90B1, HSPA12A, HSPA14, HSPA1B, HSPA4, HSPA4L, HSPA8, HSPA9, HSPB1, HSPBP1, HSPD1, HSPE1, HSPH1, HTATSF1, HUWE1, HYOU1, HYPK, IARS1, IARS2, ID1, IDE, IDH1, IDH2, IGBP1, IGF2BP1, ILK, IMPDH2, INF2, ING3, ING4, INO80, INTS13, INTS3, INTS4, IPO11, IPO5, IPO7, IPO9, IQGAP1, IRF3, ITGB4, ITPR2, ITPR3, IVD, JADE1, JADE2, JADE3, JMJD1C, JPH1, JPT1, KANSL1L, KARS1, KAT6A, KAT6B, KAT7, KAT8, KATNIP, KCNAB2, KCTD14, KDM3B, KDM5B, KDM6A, KHDC4, KHDRBS1, KIF11, KIF21A, KIF2A, KIF3A, KIF5B, KIF7, KLC1, KMT2A, KMT2B, KMT2C, KMT2D, KNL1, KPNA1, KPNA2, KPNA6, KPNB1, KRR1, KRT18, KTN1, LACTB2, LAD1, LAP3, LARP1, LARS2, LASP1, LBR, LCLAT1, LCP1, LDB1, LDHB, LEMD3, LETM1, LGALS3, LGALS3BP, LIG3, LILRA3, LMCD1, LMNA, LMNB1, LMO7, LONP1, LPP, LRBA, LRPPRC, LRRC59, LSM12, LSM5, LSS, LTA4H, LUC7L2, LUZP1, LYAR, LYPLA1, LYRM7, MACC1, MACF1, MACROH2A1, MACROH2A2, MAD1L1, MAGED1, MAGED2, MAGOH, MAML1, MAN2C1, MAP1B, MAP2K3, MAP4, MAP7D1, MAP7D2, MAPK7, MAPRE1, MAT2A, MAT2B, MATR3, MAVS, MBD3, MCCC1, MCM3, MCM4, MCM5, MCM6, MCM7, MCTS1, MDC1, MDH1, MDH2, MDN1, ME2, MEAF6, MECP2, MECR, MED1, MED12, MED13, MED14, MED17, MED6, MEPCE, METAP1, METTL25B, METTL5, MFAP1, MGA, MGME1, MINPP1, MIPEP, MIX23, MKI67, MMGT1, MORC2, MORF4L1, MORF4L2, MOV10, MPG, MPHOSPH10, MPRIP, MRE11, MRPL1, MRPL12, MRPL18, MRPL35, MRPL37, MRPL39, MRPL42, MRPL44, MRPL47, MRPL53, MRPS17, MRPS18A, MRPS2, MRPS22, MRPS35, MRPS6, MRPS9, MRTFB, MRTO4, MSH2, MSH6, MSL1, MSN, MTA1, MTA2, MTAP, MTCH2, MTDH, MTERF3, MTF2, MTHFD1, MTHFS, MTREX, MTRR, MYBBP1A, MYDGF, MYEF2, MYH10, MYH9, MYL6, MYL6B, MYO15B, MYO1B, MYO1C, MYO6, MYO9B, MYOF, NAA10, NAA15, NACA, NADK2, NAMPT, NANS, NAP1L1, NAPG, NARS1, NAT10, NBAS, NCAPD2, NCAPG, NCAPH, NCOA2, NCOA3, NCOR2, NDE1, NDUFS6, NDUFV1, NEDD8, NES, NF1, NFAT5, NFATC3, NFKB1, NFKB2, NFS1, NFXL1, NIFK, NIN, NIPBL, NIPSNAP2, NIPSNAP3A, NKRF, NMD3, NME2, NNMT, NOB1, NOC3L, NOL8, NOL9, NOLC1, NOM1, NOMO3, NONO, NOP10, NOP14, NOP16, NOP2, NOP56, NOP58, NOSIP, NOTCH2, NPAT, NPC2, NPEPPS, NPM1, NQO1, NSD2, NSD3, NSDHL, NSMCE1, NSRP1, NSUN2, NT5C3A, NT5E, NTPCR, NUCLEOLIN, NUDC, NUDT15, NUDT21, NUDT5, NUFIP2, NUMA1, NUP133, NUP153, NUP155, NUP160, NUP188, NUP205, NUP214, NUP50, NUP62, NUP85, NUP88, NUP93, NUP98, NVL, NXPH4, OAT, OBI1, OCIAD2, ODR4, OGDH, OLA1, OPA1, ORC3, ORC4, OSBP, OSBPL1A, OSBPL8, OSBPL9, OSTF1, OTUD5, OTUD6B, OTULIN, OXA1L, OXR1, P4HB, PA2G4, PABPC1, PABPC4, PACSIN2, PAF1, PAFAH1B1, PAFAH1B2, PAICS, PARN, PARP1, PARVA, PATJ, PAWR, PAXBP1, PBDC1, PBK, PBRM1, PCBP1, PCBP2, PCCA, PCGF2, PCID2, PCK2, PCMT1, PCMTD2, PCNP, PDAP1, PDCD10, PDCD11, PDCD5, PDCD6IP, PDE12, PDHA1, PDHX, PDIA3, PDIA4, PDLIM1, PDLIM7, PDS5A, PDS5B, PEBP1, PES1, PEX1, PEX3, PFDN5, PFKP, PFN1, PFN2, PGAM1, PGAM5, PGD, PGK1, PGLS, PGM3, PHB2, PHF10, PHF14, PHF3, PHF5A, PHF6, PHGDH, PHIP, PHLDA1, PHLDB1, PHYH, PIAS4, PIK3C2A, PIN1, PIN4, PIP4K2A, PIP4K2C, PIR, PITPNA, PITPNB, PJA2, PKM, PKP3, PLAA, PLEC, PLPBP, PLS1, PLS3, PNN, PNP, PNPO, PNPT1, POGZ, POLA2, POLD3, POLDIP2, POLDIP3, POLR1D, POLR2A, POLR2B, POLR3A, POR, PPA1, PPAT, PPCS, PPHLN1, PPIA, PPIB, PPID, PPIF, PPIG, PPIL2, PPIL3, PPL, PPM1B, PPM1G, PPP1CA, PPP1CB, PPP1R12A, PPP1R14C, PPP1R2B, PPP1R7, PPP1R8, PPP2CA, PPP2R1A, PPP2R5C, PPP4R2, PPP6R3, PQBP1, PRCC, PRDX1, PRDX2, PRDX6, PREPL, PRKAA2, PRKACA, PRKAR2A, PRKCD, PRKCSH, PRKD2, PRKDC, PRMT1, PRMT3, PROX1, PRPF19, PRPF31, PRPF4, PRPF40A, PRPF40B, PRPF6, PRPF8, PRRC2A, PRRC2C, PSAT1, PSD2, PSIP1, PSMA1, PSMA2, PSMA3, PSMA4, PSMA6, PSMB1, PSMC1, PSMC3, PSMC5, PSMC6, PSMD1, PSMD11, PSMD12, PSMD13, PSMD14, PSMD2, PSMD3, PSMD4, PSMD6, PSMD7, PSMD8, PSME2, PSME3, PSME3IP1, PSMG1, PSMG2, PSPC1, PTBP1, PTBP2, PTBP3, PTER, PTGES3, PTMA, PTPN11, PTPN12, PTPN6, PUF60, PUM3, PUS7, PWP2, PYGB, PYGL, QARS1, QDPR, QSER1, RAB10, RAB11A, RAB11FIP1, RAB11FIP4, RAB13, RAB21, RAB28, RAB35, RAB43, RAB5C, RAB5IF, RABGEF1, RABGGTA, RACK1, RAD23B, RAD50, RAD9A, RAE1, RAI1, RALY, RAN, RANBP10, RANBP2, RANGAP1, RARS1, RAVER1, RBBP6, RBBP7, RBIS, RBM14, RBM17, RBM25, RBM26, RBM28, RBMX, RBPJ, RBX1, RCC2, RCOR1, RECQL, REEP5, REL, RELA, REPIN1, REPS1, RERE, REXO2, REXO4, RFC2, RFC4, RHOA, RHOT1, RIDA, RIF1, RLIG1, RNF213, RNF220, RNF40, RNGTT, ROCK1, ROCK2, RPA1, RPA2, RPAP1, RPL10, RPL10A, RPL12, RPL13, RPL13A, RPL14, RPL17, RPL18, RPL18A, RPL19, RPL21, RPL23A, RPL24, RPL26, RPL27, RPL27A, RPL28, RPL29, RPL3, RPL30, RPL31, RPL32, RPL34, RPL35, RPL35A, RPL36, RPL36AL, RPL37, RPL3L, RPL4, RPL5, RPL6, RPL7, RPL7A, RPL9, RPLP0, RPN1, RPN2, RPP40, RPRD1B, RPRD2, RPS10, RPS11, RPS13, RPS15, RPS16, RPS17, RPS18, RPS19, RPS2, RPS20, RPS23, RPS24, RPS25, RPS27A, RPS3A, RPS4X, RPS6, RPS7, RPS8, RPS9, RPUSD2, RRBP1, RREB1, RRM1, RRP12, RRP15, RRP1B, RRP7A, RRS1, RSF1, RSL1D1, RSL24D1, RTCB, RTF2, RTKN, RTN4, RTRAF, RUSF1, RUVBL1, RUVBL2, S100A10, S100A11, S100A16, S100A4, S100A6, SACM1L, SAE1, SAFB, SAMHD1, SAMM50, SAP30BP, SARNP, SARS1, SART1, SASS6, SBDS, SCAF1, SCAF4, SCAF8, SCFD1, SCIN, SCLY, SCP2, SCYL2, SDF4, SDHA, SDHB, SDHC, SEC23A, SEC31A, SELENOH, SENP3, SEPTIN11, SEPTIN2, SEPTIN6, SEPTIN9, SERBP1, SERPINB1, SERPINB6, SERPINB9, SERPINH1, SET, SETD3, SETX, SF1, SF3A1, SF3A2, SF3A3, SF3B1, SF3B3, SFN, SFPQ, SFSWAP, SFXN3, SGO2, SGPL1, SGTA, SH3BGRL3, SH3KBP1, SHMT1, SHMT2, SHTN1, SIN3A, SIPA1L3, SIRPA, SIRT6, SKIC3, SKP1, SLC25A24, SLC25A3, SLC25A4, SLC25A5, SLC25A6, SLC27A2, SLC38A3, SLC3A2, SLC4A1AP, SLK, SLTM, SMARCA1, SMARCA4, SMARCC1, SMARCC2, SMARCD1, SMC1A, SMC2, SMC3, SMC4, SMC5, SMCHD1, SMN1, SMPD4, SND1, SNRNP200, SNRNP70, SNRPA, SNRPA1, SNRPB2, SNRPD2, SNTB1, SNU13, SNX1, SNX17, SNX2, SNX3, SNX6, SOD1, SON, SORD, SP1, SP100, SP110, SPAG9, SPCS3, SPG21, SPR, SPTAN1, SPTBN1, SPTLC1, SPTLC2, SPTY2D1, SQOR, SRA1, SRBD1, SREK1, SRFBP1, SRGAP2, SRP72, SRPK2, SRRM2, SRRT, SRSF10, SRSF3, SRSF4, SRSF5, SRSF7, SRSF9, SSB, SSBP1, SSBP2, SSR2, SSRP1, ST13, STAG1, STAG2, STEAP1, STEEP1, STIP1, STMN1, STON2, STT3A, STUB1, SUCLG1, SUCLG2, SUGP2, SUGT1, SUMO2, SUMO3, SUPT16H, SUPV3L1, SURF4, SUZ12, SYNCRIP, SYTL4, TACC1, TACO1, TADA3, TAF1, TAF15, TAF3, TAF9, TAL1, TALDO1, TANC2, TARBP2, TARDBP, TARS1, TATDN1, TBC1D23, TBC1D24, TBC1D9B, TBCA, TBL3, TCEA1, TCERG1, TCF25, TCOF1, TCP1, TEAD1, TECR, TERF2, TES, TFAM, TFRC, TGFBRAP1, TGM2, THAP11, THG1L, THOC2, THOP1, THRAP3, THUMPD1, THYN1, TIAM1, TIMCC, TIMM44, TIPRL, TJP1, TKT, TLE3, TLK1, TLN1, TM9SF2, TMA16, TMED10, TMED4, TMEM209, TMEM256, TMEM68, TMEM70, TMOD3, TMPO, TMT1B, TNFAIP2, TNFAIP3, TNFAIP8, TNPO1, TNPO2, TNRC6B, TOM1, TOM1L1, TOM1L2, TOMM20, TOP1, TOP2B, TOR1AIP2, TP53, TP53BP1, TPD52L2, TPI1, TPM4, TPMT, TPP2, TPPP, TPR, TPX2, TRA2B, TRAF2, TRAP1, TRAPPC5, TRIM25, TRIM28, TRIM33, TRIM65, TRIP12, TRIP13, TRIR, TRMT61A, TRMU, TRPM7, TSLIG3B, TSN, TSNAX, TSR1, TSR2, TTC1, TTF1, TTN, TUBA1C, TUBB, TUBG2, TXNDC17, TXNDC5, TXNRD1, TXNRD2, TYW1, U2AF1, U2AF2, U2SURP, UBA1, UBA2, UBA3, UBA6, UBAP2, UBE2I, UBE2K, UBE2L5, UBE2M, UBE2N, UBE2O, UBE2T, UBE2V1, UBE2V2, UBE3A, UBE3C, UBFD1, UBN2, UBR1, UBR4, UBXN7, UCHL5, UFC1, UFL1, UFSP2, UGGT1, UGP2, UHRF1, UHRF2, UMAD1, UNC45A, UPF1, UPF2, UPF3B, URB1, USO1, USP15, USP22, USP39, USP4, USP7, USP8, USP9X, UTP15, UTP18, UTP20, UTP23, UTP3, UTP4, UTRN, VAC14, VAMP8, VAPA, VAPB, VARS1, VASP, VCL, VCP, VDAC1, VDAC3, VEZF1, VIL1, VIM, VPS11, VPS13C, VPS35, VPS4A, VSNL1, WAC, WAPL, WARS1, WASHC2C, WASHC4, WBP11, WDHD1, WDR1, WDR12, WDR26, WDR3, WDR36, WDR43, WDR48, WDR5, WDR70, WDR75, WDR83, WFS1, WNK1, WRNIP1, XPC, XPO1, XPO7, XRCC1, XRCC5, XRCC6, XRN2, YAP1, YARS1, YARS2, YBX1, YEATS2, YLPM1, YTHDC1, YTHDC2, YWHAB, YWHAE, YWHAG, YWHAQ, YWHAZ, YY1, ZBTB2, ZC2HC1A, ZC3H14, ZC3H18, ZC3H7A, ZC3HAV1L, ZCCHC7, ZCCHC9, ZFP36L1, ZFP90, ZFP91, ZFR, ZFY, ZMAT2, ZMYM3, ZMYND8, ZNF143, ZNF146, ZNF148, ZNF260, ZNF280C, ZNF292, ZNF512, ZNF622, ZNF687, ZNF711, ZNF770, ZNF787, ZNF800, ZNHIT1, ZSWIM8, ZW10
